Paper: PMC6971036
Source: Rummagene, which extracts columns of genes from supplementary tables. Genes are given as human symbols even where the study used another organism, and not in the table's order.

Column: 41598_2019_Article_56878.nxml--Gene_Name
Caption: We selected 3**1**  Summary of PRM-based quantification of hypoxia-responsive protein targetsHP/NPGPIPGK1PGAM1IDH2HK2ALDOAENO1PKMGAPDHLDHAPFKLTPI1PGLSTKTP4HA1PLOD1PLOD2LOXAFG3L2PDIA4PRDX1PRDX4PRDX3PRDX6PRDX2TFRCGSRERP29SIIGMAR1ERO1LEPHA2NPEPPSHIF1AACTB
Genes (33): ACTB AFG3L2 ALDOA ENO1 EPHA2 ERO1A ERP29 GAPDH GPI GSR HIF1A HK2 IDH2 LDHA LOX NPEPPS P4HA1 PDIA4 PFKL PGAM1 PGK1 PGLS PKM PLOD1 PLOD2 PRDX1 PRDX2 PRDX3 PRDX4 PRDX6 TFRC TKT TPI1
